Paper: PMC8318037
Gene lists read by software from the paper's tables and supplementary files (Rummagene). Names were converted to human gene symbols, whatever the organism studied; row order is not kept.

Column: fgene-12-700636.nxml--Gene
Caption: were associated with plasma TAHI levels, and fifteen were associated with urine TAHI levels (**Table 2**)  Significant CpGs (Bonferroni < 0.05) for the EWAS likelihood ratio (LR) tests with inhalation exposure, skin exposure, age, smoking, and ethnicity included as covariates. Annotations are based on the gene annotation file for the EPIC array available from http://zwdzwd.github.io/InfiniumAnnotation (Zhou et al., 2017), which was based on GENCODE v37 that was carried out on genome assembly GRCh38 (hg38). Significant CpGs are shown for 1,6-diaminohexane (HDA) levels in plasma (A) and urine (B) and trisaminohexyl isocyanurate (TAHI) levels in plasma (C) and urine (D)PKD1ERICH1HMGN1UROSANKRD11ZFHX3–FZD9EFCAB13UNC13AAC025839.1LINC01885; LINC01886MIS18A; MIS18A-AS1FUZ;MED25AL591378.1; AL591501.1SNX19KRT6ALINC02416MAPK10LEPRAC138409.1; AC138409.2LINC01331COL27A1AP001042.1MIR100HGCSTF3-AS1; Y_RNACHD7NOSIPALG1; C16orf89SRPK2ATP11AUN
Genes (17): ANKRD11, CHD7, COL27A1, EFCAB13, ERICH1, FZD9, HMGN1, KRT6A, LEPR, MAPK10, NOSIP, PKD1, SNX19, SRPK2, UNC13A, UROS, ZFHX3
